Paper: PMC6827420
Source: Rummagene, which extracts columns of genes from supplementary tables. Genes are given as human symbols even where the study used another organism, and not in the table's order.

Column: DataSheet_2.xls-FIGURE_3_B-Data_for_RT-PCR
Caption: Click here for additional data file
Genes (21): ATP5PF, BAG6, C6orf47, CLIC1, F10, F11, F12, F2, F3, F5, F7, F8, F9, GPANK1, H1-0, HMX1, HSPB8, MSH5, PRB3, RLN2, WHR1
